Paper: PMC8563301
Source: Rummagene, which extracts columns of genes from supplementary tables. Genes are given as human symbols even where the study used another organism, and not in the table's order.

Column: mmc1.docx-2-Table_4_Bond_Lengths_for_compound_6_1
Caption: Supporting information contains 1H NMR,13C NMR and single X-Ray structure data, bond parameters and CCDC number (2094938) of compound 6 crystal
Genes (6): SUPT20H, C2, C6, PLAC8, C9, NR4A1

Column: mmc1.docx-2-Table_4_Bond_Lengths_for_compound_6_7
Caption: Supporting information contains 1H NMR,13C NMR and single X-Ray structure data, bond parameters and CCDC number (2094938) of compound 6 crystal
Genes (6): C3, TBL1XR1, BBS9, C4A, C5, C6

Column: mmc1.docx-3-Table_5_Bond_Angles_for_compound_6_2
Caption: Supporting information contains 1H NMR,13C NMR and single X-Ray structure data, bond parameters and CCDC number (2094938) of compound 6 crystal
Genes (5): C2, C9, SUPT20H, C6, NR4A1

Column: mmc1.docx-3-Table_5_Bond_Angles_for_compound_6_5
Caption: Supporting information contains 1H NMR,13C NMR and single X-Ray structure data, bond parameters and CCDC number (2094938) of compound 6 crystal
Genes (6): TBL1XR1, C3, C4A, BBS9, C5, C2

Column: mmc1.docx-3-Table_5_Bond_Angles_for_compound_6_6
Caption: Supporting information contains 1H NMR,13C NMR and single X-Ray structure data, bond parameters and CCDC number (2094938) of compound 6 crystal
Genes (6): C6, C4A, C3, BBS9, C2, C5

Column: mmc1.docx-3-Table_5_Bond_Angles_for_compound_6_7
Caption: Supporting information contains 1H NMR,13C NMR and single X-Ray structure data, bond parameters and CCDC number (2094938) of compound 6 crystal
Genes (7): C3, C5, C2, PLAC8, BBS9, C6, C4A
